Paper: PMC4458864
Gene lists read by software from the paper's tables and supplementary files (Rummagene). Names were converted to human gene symbols, whatever the organism studied; row order is not kept.

Column: ncomms8060.nxml--Locus
Caption: identified 33 variants that showed genome-wide significant (P<5 × 10−8) associations with FG levels (**Table 4**)  Characteristics of SNPs considered for use in Mendelian randomization analysis of the effect of fasting glucose on CHD riskADCY5ADRA2AARAP1CDKAL1CDKN2BCRY2DGKB/TMEM195DNLZFOXA2G6PC2GCKGLIS3GRB10IGF2BP2IKBKAPKLMADDMTNR1BPCSK1/MIR583PDX1PROX1SLC30A8VPS13C/C2CD4A/BWARSAMTFADS1GCKRGIPRP2RX2PPP1R3B/LOC157273SLC2A2TCF7L2TOP1
Genes (29): ADCY5, ADRA2A, AMT, ARAP1, CDKAL1, CDKN2B, CRY2, DNLZ, ELP1, FADS1, FOXA2, G6PC2, GCK, GCKR, GIPR, GLIS3, GRB10, IGF2BP2, KL, MADD, MTNR1B, P2RX2, PDX1, PROX1, SLC2A2, SLC30A8, TCF7L2, TOP1, WARS1
